Paper: PMC4312836
Source: Rummagene, which extracts columns of genes from supplementary tables. Genes are given as human symbols even where the study used another organism, and not in the table's order.

Column: v1.xml-Table_1-Gene_symbol
Genes (22): POLE, BRCA1, RAD51C, APC, ATM, MSH6, TP53, PTEN, BMPR1A, MSH2, STK11, BRCA2, RAD51D, SMAD4, MUTYH, MLH1, BRIP1, POLD1, PALB2, CDH1, PMS2, CHEK2
